Paper: PMC12507423
Gene lists read by software from the paper's tables and supplementary files (Rummagene). Names were converted to human gene symbols, whatever the organism studied; row order is not kept.

Column: ACEL-24-e70177-s003.docx-1-TARGET_ANALYTE
Genes (17): GDF15, IL18, IL9, IL27, IL3, IL13, IL31, IL5, IL6R, IL2, IL10, IL6, EGF, IL7, IL17A, ICAM1, IL11
